Gene lists read by software from the paper's tables and supplementary files (Rummagene). Names were converted to human gene symbols, whatever the organism studied; row order is not kept.

Genes (780): CAPZB, RPS4X, NBEAL2, DEF6, MYH9, FERMT3, FLOT1, CHCHD3, RPL10, PRKAR1A, SRSF6, ACADM, ATAD3A, CANX, LYZ, RPS11, GDI2, FBL, MAPK1, PTMA, ITGB3, CAPZA2, HSP90AB1, STK10, EHD3, ERP29, SRP14, SRSF7, NSF, CALD1, ATP6V1A, SNRPD3, TAOK3, TRA2B, GDI1, RPL15, KCNAB2, LBR, NPM1, PFN1, ATP2A3, TOP1, FARSA, CYC1, MRPS22, EHMT2, PPIA, VPS35, LUC7L2, RPL22, MRPL47, DEK, PPIF, ANXA5, PCBP1, ILK, STIP1, EFHD2, SNRPE, GSTP1, DGKA, OAS3, HNRNPH1, CYBB, FAM120A, OASL, BTK, S100A6, ZC3HAV1, ETHE1, PKM, FKBP5, DNAJA1, SRP68, MTHFD1, ATP2A2, CAT, TMCO1, MX2, MTF2, MYO18A, VIM, ARPC5, PSME1, DBN1, NDUFS6, TMSB10, MPO, RPL35A, TPI1, KPLCE, ACTR3, CAD, TUFM, RHEB, MYL9, RPS20, RBBP4, COX5B, PHB1, UTP15, PDE5A, DARS1, CAPG, ANXA6, FN3KRP, PRDX6, GPI, MRPL45, COPA, SLFN14, TUBA4A, MATR3, KARS1, XRCC6, DECR1, LGALS1, LASP1, ARPC3, PIP4K2A, CSRP1, FXR1, PDLIM1, UQCRQ, SCAMP3, DHRS7, ADH5, TAPBP, PRKCD, ACTR1A, ARPC2, PSMC2, TST, WDR43, SMARCA5, NEK9, HADHA, TYMP, DDX21, CAPN1, STK4, BIN2, RPL12, FLNA, TXN, RPN1, HDAC1, TUBB1, APRT, NHLRC2, DIAPH1, TRA2A, RAB14, PDIA6, PRF1, LSP1, SUZ12, HNRNPH2, RRP15, ACAT1, RPS21, IDH3B, SYK, SRSF3, SDHB, TES, HMGB2, RPL4, MRPL27, PCCA, EHD1, SUCLA2, MYH14, YWHAZ, MRPS34, CUTA, CTSZ, RPL9, ATP5F1B, RPS12, VAT1, RAB7A, DCAF13, INF2, RNH1, CORO1C, RAB8B, CFL1, EEF1G, EIF3A, WAS, IL16, PDLIM5, RPL36, CAP1, DDX60, DSP, UBASH3B, RPL30, HNRNPL, MPP1, MRPL3, SFXN1, TMOD3, LIMS1, BSG, MYO1G, PDHB, TUBA8, IDH3G, HIGD1A, ZMPSTE24, MAPRE2, PARVB, OGDH, TPM4, NDUFA10, XRCC5, LMNA, CDC37, RAN, TAGLN2, PDIA3, RPL6, STAT1, PGAM5, PSMC5, NEXN, LRRC47, RNF213, PADI4, EMILIN1, HP1BP3, PPBP, RACK1, CMAS, SLC25A5, HNRNPA3, YOD1, CTTN, EIF2S2, LDHB, RPS14, NDUFB4, HPSE, HINT1, MRPS14, NNT, PLEK, WDR46, RHOG, SNAP23, STX11, DSC1, CORO1A, DNM1L, VCL, PABPN1, PQBP1, SSRP1, VIL1, TPM1, FCER1G, RPL32, RAB6B, EEF1B2, IDH3A, SPTAN1, KRT1, STXBP2, PHGDH, KHSRP, ELANE, RASAL3, FN3K, CYBA, YWHAH, HECTD3, SCAMP2, SRPK2, CAVIN2, ATL3, ZYX, TALDO1, PTPN6, HCLS1, MRPS30, ECHS1, PDXK, SLC25A11, TWF2, DHX15, PFKL, ITGA2B, MTPN, WDR1, RPS3, DSTN, RAB27B, LRRFIP2, EMD, KPRP, SPN, PLG, SFPQ, GRK6, GIMAP1-GIMAP5, SMCHD1, GMFG, MYO1F, SPCS2, ADRM1, GNAQ, SACM1L, PNP, SUN2, DDX17, RPL11, GNA13, MNDA, CPT1A, RPL23A, ALOX12, TPM3, SSR3, EIF3B, EBNA1BP2, THRAP3, DNAJB6, ERH, RPS15A, RPL24, TKT, RAB32, DNAJB11, RPL28, HYOU1, OAS2, ITGA6, UBA1, DOCK2, RPL18, IQGAP1, ABHD16A, ESYT1, ACTN4, PGD, PRKCSH, PLGRKT, MCU, MAP2K2, VAV1, U2AF1, GIMAP7, SH3BGRL2, DHX30, SAP18, MYO1C, SON, SERBP1, KPNB1, STT3B, RPL14, ACOT9, KALRN, COPB2, UFL1, RAB8A, UQCRC1, DCTN2, PRKDC, GP9, ADAR, FHOD1, RPL27, ACTN1, ATP5F1A, CLIC1, RAB18, PRKCB, FGB, MSN, TMED10, SUCLG1, COTL1, ATP5PD, VARS1, MTAP, EIF4A3, NHP2, PLEKHO2, H1-10, CLTC, RPL3, ETFA, RHOA, SERPINB6, ENO1, LTBP1, SERPINB9, GP5, S100A4, HNRNPA0, DGKZ, SAMM50, TGFB1I1, SLC25A3, MRPL23, HNRNPA2B1, SRSF9, FASN, CBR1, GAPDH, CLINT1, RPL23, TMEM109, BRIX1, MDH1, CCT2, WDR36, RPS19, HNRNPH3, PRKCQ, ARHGEF2, RPL7, IFI16, SF3B1, HK1, PARP9, MT-CO2, NDUFS1, NUP107, RPS2, EEF2, MAPK14, TOR1AIP1, MRPL51, NOP58, SFXN3, RAC2, GNAZ, ALDOA, ATP6V1E1, CCT6A, SRSF2, HNRNPM, RBM39, GP1BA, DDX1, CRKL, GSTK1, SLFN5, ATP5PB, DUSP3, BAHCC1, PPIB, YWHAB, PURB, HLA-B, YBX1, SAMHD1, PRDX2, EZR, ILF3, DDX54, SDHA, ACAD9, NDUFA7, DDX5, FCN1, CAPZA1, DHX9, DNAJA2, YWHAG, COX4I1, TUBA1C, PPP1CA, VTN, UQCRC2, HSP90AA1, HLA-E, PCCB, FGA, SCCPDH, ERAP1, PTPN12, RPS5, TLN1, TAOK1, RAP1B, MRPL13, RPS9, U2AF2, IDH2, SYTL4, RPS13, WIZ, RPL10A, EIF6, RPF2, RPS16, ADD1, ACTR2, ATP5PO, ARHGAP45, AGMAT, YWHAE, OPA1, FYB1, PTPRC, RSL1D1, COX6C, CCT3, RPL18A, MYLK, CALR, MVP, PRCP, RPL5, LAP3, CCT7, ATP2C1, SUPT16H, DCK, RBM28, IMPA1, RDH11, CTSG, CCT4, EHMT1, RPS7, STIM1, JUP, PGK1, TMSB4X, TLR2, PPM1F, SMC1A, DOK3, LMNB1, CAPN2, GNAI2, UNC13D, RPS8, HNRNPUL1, CLTA, RSU1, RUVBL2, TPP1, CBX3, HADHB, TCP1, RPL34, RALY, ERP44, HSPA8, DYNC1H1, PFKP, GPX1, RPS3A, STOML2, RPS23, CLU, HSPA9, P4HB, EPRS1, RPLP1, ARHGDIB, CARS2, GCDH, SF3B2, PSMC6, HSP90B1, VDAC2, MX1, NDUFS7, VWF, SERPINB1, PYM1, RPLP2, RPL19, PHF1, GP1BB, ARHGAP18, PDHA1, STT3A, KIF2A, LCP1, SH3BGRL3, CHIT1, RPL35, SEC61B, CCT5, HNRNPK, EHD4, RPSA, DSG1, USO1, FHL1, SNU13, NDUFS3, TMPO, TUBB8, PLEC, RPL27A, SRSF1, CCT8, MRPL24, TREML1, ARG1, UBTF, RPL29, MYL6, YWHAQ, RPL31, PSMD2, RASGRP2, IST1, RTCB, HSPD1, FMNL1, SQOR, HNRNPD, RASA3, ABI1, RPL13, SUCLG2, IMP3, TRIM28, PRKCA, MYL4, WARS1, PARK7, TARS1, TAP1, MRPS26, TAP2, AIFM1, RCC2, THUMPD1, HSPA5, CSK, RBM14, NOP2, RPL7L1, HLA-A, RPS25, GALK1, CA2, RRS1, ANXA1, ATP5MG, PRDX1, RPL7A, G6PD, GIMAP1, ARHGAP1, CTSB, EWSR1, BLVRA, MRPL22, RPS15, RPS24, GIMAP4, F13A1, LCK, TBC1D15, DDOST, CCL5, BAX, LMNB2, NONO, STOM, HNRNPF, ARHGDIA, ESYT2, DMTN, CNN2, BOP1, FLOT2, TOR4A, FLII, LRBA, MYCT1, ZAP70, DDX23, VCP, IQGAP2, PNKD, MMRN1, PTPN1, SNRPB2, RPL21, SSR4, GANAB, H4C1, EED, GNB1, RAB5C, HSD17B4, ME2, CD5, RPS17, GMPPA, HNRNPA1, CYRIB, ROCK2, CYB5R3, MRPL39, HSPB1, PES1, RPL37A, SRSF4, VASP, VDAC3, ATP1A1, GLIPR2, SLC25A1, CNP, ALDH9A1, NID1, UGGT1, SNRPD2, MTCH2, UQCRH, RPS18, TUBB, LOX, CTCF, GRB2, SPTBN1, MRPL11, F5, PURA, NDUFV1, NUCLEOLIN, GADD45GIP1, ARHGEF1, GTPBP2, IMMT, LYN, DAAM1, SRC, RAB21, ARPC1B, NAP1L1, RAB37, RIPOR3, ACADS, SND1, FN1, PCMT1, COX7A2, HNRNPU, PDLIM7, GTF2I, EEF1D, ATP5MK, PF4, FGG, RPS28, MYH10, MRPL41, CORO1B, RUVBL1, CHMP2A, DLST, STAU1, MYO5A, RPL8, RPS6, JAGN1, PSME2, NOP56, ATP5F1C, ECH1, NDUFA13, PHB2, LDHA, RHOC
Column: mmc2.xlsx-ST1A-Gene_names

Genes (812): LCK, U2AF2, RHEB, ETHE1, ARHGDIA, RPS20, MAP2K3, ARPC5, MYH10, MYO1F, CSRP1, CCT8, SNRPB2, HSPA8, STX11, PDIA6, PPP1CA, GP9, HPSE, CCT4, RNH1, DYNC1H1, MYL4, UBTF, ACADM, FHL1, RPL7, VCL, FGG, TYMP, DDX3X, PRDX1, CTSG, MTPN, MRPL24, YWHAB, PDE5A, RPS12, PABPC1, RPS5, DUSP3, RPL18, IST1, RAB5C, TUBA4A, PPIB, PGAM5, TES, HK1, CYC1, CTCF, MRPL41, FMNL1, RPL7A, MRPL39, PSME2, PYM1, SLC25A11, DDX39B, DSP, PPAN, ATP2C1, BRIX1, DHX9, H2AC6, G6PD, DLST, ZC3HAV1, EPRS1, HMGB1, CBR1, SERPINB6, MYH9, ECH1, WAS, MYL3, CLTC, HCLS1, RPL8, HMGB2, ME2, CCT2, DNAJB6, EIF2S2, TUBA1C, RPL4, SMC1A, MRPS26, TOR4A, VPS4A, CAT, NPM1, RPS7, IDH3B, HNRNPH3, RPS9, RPLP2, TAP2, EZR, RHOA, PTPN6, MRPS30, FASN, STK10, DMTN, LUC7L2, MNDA, ARHGAP18, IFI16, SDHA, DSTN, RSU1, ATP2A3, RPL14, CARS2, PGK1, PGAM1, TUBA8, EHD4, DDX5, LASP1, RPL37A, GNB1, MPO, CHCHD3, RPS16, LOX, IDH3A, ERP29, HBB, ACAT1, GMFG, RPS26, RAB27B, ALDH9A1, RPS2, LTBP1, IMMT, GIMAP1, RPL9, FN3K, IMP3, PLEKHO2, ILF3, IGLL5, ESYT2, IMPA1, PRKCQ, ZMPSTE24, PDHB, MRPL51, PTPN1, TBC1D15, LSP1, RPL35, RALY, SRP68, NEXN, STAU1, GNAZ, HLA-B, ITGA2B, RPS21, HNRNPA3, MAP2K2, F5, HNRNPA1, PFKP, PHB1, FCER1G, DDX19A, SRSF6, DEK, FYB1, EEF2, MAPRE2, SERPINB9, RPL19, DIAPH1, RPL30, TLN1, SMCHD1, RAP1B, CLU, CCL5, SRP14, TMSB4X, CTSB, EIF3A, ARHGAP45, GAPDH, STIM1, PRPS2, GLIPR2, KIF2A, YWHAQ, KRT1, CAPZA1, DDX54, CAPN1, DNAJB11, EEF1B2, SLC25A1, CORO1B, UFL1, VPS35, MRPS34, ATP5F1A, PRKDC, MPIG6B, NID1, OGDH, MYLK, ELANE, UQCRH, SLC25A3, SACM1L, STK4, CNP, ERH, PRF1, HNRNPA0, HLA-E, NOP58, PRDX6, VARS1, INF2, CAVIN2, STOM, SDHB, SRSF3, VDAC3, EMILIN1, RRS1, NDUFV1, MDH1, YWHAH, ESYT1, HBA1, RDH11, CANX, ARPC3, MYCT1, TRA2B, ACTR2, SYTL4, SNRPD2, BOP1, MRPL27, HSPB1, MTCH2, TARDBP, SFPQ, PPBP, RASGRP2, TMSB10, SAP18, LBR, MACROH2A1, HNRNPC, ATP6V1B2, ITGB3, ACTN1, RPL17, OAS2, RHOG, LIMS1, MVP, SUPT16H, RPL11, HNRNPF, GRB2, SRSF10, CDC37, LAP3, SCCPDH, PRKACB, ZAP70, PIP4K2A, OPA1, UBA1, FKBP5, UBASH3B, PTBP1, DNM1L, DSG1, ACOT9, HNRNPUL1, ACSL4, RAB8B, PABPN1, RPL15, EMD, CBX3, SLC25A6, ENO1, COTL1, ADH5, MRPL22, SMARCA5, CLINT1, FN3KRP, MYO18A, MCU, RBMX, FCN1, UNC13D, RPS14, RPN1, KPNB1, SH3BGRL2, TAF15, HNRNPU, DCTN2, STT3A, SLFN14, RPS24, MRPL45, CYFIP1, KALRN, TAP1, WDR36, CLIC1, CYRIB, RPL6, TCP1, GDI2, PDIA3, ACTA1, HSPA9, RPS10, HNRNPM, DECR1, MRPL11, NHP2, ATP6V1A, FLII, ARPC2, F13A1, RASA3, RPL29, DDX23, CFL1, DDX21, TMEM109, HINT1, ACAD9, ARPC4-TTLL3, UQCRC1, TUBB8, NDUFA10, RPL21, PADI4, LMNB1, CAD, EIF4A3, GALK1, MSN, MPP1, SUCLA2, RPL5, PRKCSH, MAPK14, SF3B1, NEK9, NDUFS7, CAP1, RPL36, TMPO, CNN2, UQCRFS1, LGALS1, PQBP1, RPL23, HYOU1, CCT3, GNAI2, ACTR3, SLFN5, PRKAR2B, MATR3, VCP, RPS15A, SLC25A5, CTTN, H1-10, MAPK1, PCCB, MYL6, HLA-A, COX5B, KCNAB2, YBX1, VAT1, EIF4A1, MYH14, CUTA, NOP56, RPL18A, ANXA5, DHRS7, SNU13, RAB14, CSK, HSPA5, OASL, PRKAR1A, PLG, LRRFIP2, RPL22, GNA13, GSTK1, RRP15, LCP1, WARS1, RPL32, CAPN2, BSG, MYO1G, CORO1A, NAP1L1, SERBP1, HP1BP3, RPS28, ATP5F1B, APRT, GLUD1, HDAC1, FBL, RHOC, RBM14, S100A6, GPI, UQCRQ, PLEC, DNAJA1, GP1BB, RPL3, PHB2, CDK5, CHIT1, SNRPE, TUBB4B, COX7A2, RPLP1, S100A4, ILK, CAPZA2, PSMC5, YWHAZ, HNRNPA2B1, IDH2, MYO1C, EIF3CL, PPIF, NSF, ARHGEF2, SPTAN1, LRBA, CRKL, TAOK1, IQGAP1, HIGD1A, CALR, MYL9, FERMT3, PDLIM1, SSRP1, HSP90AA1, MMRN1, PGD, STK24, RPL24, FN1, WIZ, VTN, XRCC5, RPL27, TOP1, LDHB, HNRNPH1, RAB37, RPS25, TREML1, RPS19, ABI1, EBNA1BP2, GIMAP7, RACK1, STIP1, RPL10A, THUMPD1, TRA2A, TPI1, DGKA, PES1, DNAJA2, UTP15, PCMT1, MRPL47, RPS3, ATP5F1C, HECTD3, FARSA, RPL7L1, RAB18, ERAP1, SRSF7, CA2, RPL23A, YWHAG, HSPA1B, NOP2, HSP90B1, TOP2B, CCT7, PPIA, MYO5A, STAT1, GSTP1, NONO, CPT1A, DPYSL2, DEFA3, CYBB, MX1, NHLRC2, GNAQ, TGFB1I1, SQOR, MX2, PURB, NDUFS3, ARPC1B, H1-4, RASAL3, RPS13, ATP5PB, RCC2, GRK6, H2AC12, GP5, CTSZ, ATP5MK, RPS18, SRSF2, APOBEC3F, RPL34, MT-CO2, HNRNPK, GMPPA, ARHGAP1, DNM2, KPRP, DGKZ, SMARCA2, CCT6A, MRPS14, ADD1, ABHD16A, EFHD2, GP1BA, EHMT2, EIF3B, DBN1, BAHCC1, ARHGEF1, KPLCE, DOK3, PDLIM7, RAB1B, TALDO1, SFXN1, ATP5MG, CAPG, ETFA, SULT1A4, CMAS, TKT, RPL13A, SSR3, OAS3, PSMC6, COX6C, RAB11A, LYZ, RAC2, RPL28, FLNA, BTK, CTBP1, GANAB, ZYX, VDAC2, PKM, DDX60, AKR7A2, CYB5R3, SEC61A2, HNRNPD, HSPD1, DHX30, GNB2, HNRNPH2, SLC2A3, DDX17, NUP107, NDUFA7, ROCK2, PLGRKT, HSPE1, PSME1, SRSF1, SYK, PTPN12, TUBB1, NUCLEOLIN, ANXA6, FHOD1, RPF2, ATAD3A, ARHGDIB, TPM4, DHX15, PRDX2, LYN, HSD17B4, DCK, SPCS2, RPS27A, HSP90AB1, SERPINB1, PDHA1, PCBP1, EIF1AX, COPB2, SRPK2, KHSRP, U2AF1, TUBB, TMCO1, MRPS22, ERP44, WDR43, SON, AIFM1, LRRC47, RPL27A, FXR1, ATL3, PSMD2, MRPL13, RTCB, PRKCB, BIN2, CYBA, VWF, VIM, RUVBL2, RPS11, NDUFA13, SND1, CORO1C, SF3B2, ATP5PD, GTPBP2, ACTN4, TXN, EHD3, WDR1, PYGB, RAB32, XRCC6, MRPL23, RPS15, SSR4, H4C1, TPP1, ANXA1, GCDH, ANXA2, PRCP, SH3BGRL3, SRSF9, NBEAL2, PSMC2, DCTN1, SRSF4, GPX1, PLEK, MYL12A, ATP2A2, RAB7A, TWF2, RPL35A, EHMT1, ALDOA, RAB8A, NDUFS1, EEF1G, PARK7, EIF6, ATP5PO, PRKCD, RPS6, RPS23, RAC1, DOCK2, SRC, GDI1, PPM1F, TARS1, RAB21, TAPBP, CHMP2A, PURA, HADHA, DCAF13, TUFM, TAGLN2, TMOD3, SPTBN1, PF4, NDUFB4, PCCA, HADHB, UGGT1, RPS8, RPL13, CALD1, EEF1D, DARS1, RBM39, ALOX12, RBM28, TMED10, LDHA, VASP, DSC1, ATP1A1, FGA, PNP, P4HB, SUCLG2, TPM3, STT3B, SEC61B, RAN, VIL1, SFXN3, RPS4X, ATP5MF-PTCD1, GIMAP4, PTPRC, SAMHD1, ADAR, SPN, MRPL3, VAV1, MTHFD1, DEF6, CAPZB, RPSA, BLVRA, SNRPD3, PARP9, SYNCRIP, RNF213, PDLIM5, RUVBL1, JUP, SUCLG1, TAOK3, FGB, NNT, PRKCA, WDR46, RPL12, GIMAP1-GIMAP5, DDX1, CCT5, PNKD, ACTR1A, PFN1, RSL1D1, HNRNPUL2, YWHAE, ECHS1, PFKL, GADD45GIP1, DDOST, COX4I1, RPS3A, COPA, HNRNPL, IDH3G, IL16, TST, PARVB, RPLP0, EHD1, TPM1, RIPOR3, RPL31, IQGAP2, DAAM1, RPL10, RAB6B, RPS17, RPL26, UQCRC2, CLTA
Column: mmc2.xlsx-ST1B-G9a_pt1_2

Genes (402): FCER1G, RPS11, JUP, PRKAR1A, TCP1, HSPB1, DSTN, FBL, FLOT2, HSPA9, SPN, ABHD16A, CLTA, MMRN1, ARPC1B, RPSA, GP9, FAM120A, CFL1, AKR7A2, SCAMP3, SFXN3, ARPC3, GDI1, YOD1, PRKDC, PPBP, RPL19, NDUFS6, RPS21, TPM1, NDUFS3, LDHA, HIGD1A, RPL28, HLA-A, RAB18, SFXN1, SAMM50, LSP1, HLA-B, EEF1G, GTF2I, CAPZA1, F13A1, GANAB, PDXK, RPL18, RPS2, MTAP, ATP5PO, PTBP1, SLC25A11, EED, SRSF3, HMGB1, RPS20, RPL18A, GP1BB, RPL29, ZAP70, EIF4A3, SEC61B, GIMAP4, CCT3, CORO1B, TPP1, LMNB2, FLOT1, CAPG, IFI16, HNRNPK, TMSB10, ATP5MG, SLC25A3, SQOR, RPL15, HNRNPH1, PTPN12, FARSA, EZR, DNAJB6, GNAI2, EEF1D, RPN1, CAVIN2, ARPC4-TTLL3, DDX3X, HSPA5, PIP4K2A, SLC25A6, GIMAP1, DEFA3, RPS12, HPSE, TKT, PCBP1, HSPA8, ZYX, CAPZA2, DECR1, DARS1, RASGRP2, TARDBP, ITGB3, RASAL3, VASP, FN3K, MSN, CYRIB, MYO1F, SLFN5, BAX, BIN2, ADRM1, EIF3A, SNAP23, SERPINB1, LCK, PTPN1, VTN, FHOD1, ACTR3, ATP5MF-PTCD1, LMNB1, STOM, ATP1A1, ELANE, PABPN1, CTSZ, IGLL5, TOR1AIP1, VIM, ATP5F1B, CORO1A, ATP5F1A, NDUFA10, FYB1, ALOX12, PHGDH, APRT, RBBP4, GP1BA, HSPE1, KRT1, NDUFB4, SYK, RPS27A, PF4, CLIC1, RPL34, THRAP3, PLGRKT, COX5B, UQCRH, RPL13, EEF2, TPM3, FGB, SDHA, ARG1, TAP2, UQCRFS1, DYNC1H1, ARHGAP45, MYL6, IMMT, SLC25A1, KHSRP, LUC7L2, RPS8, RPS17, HNRNPA3, DIAPH1, ITGA2B, NNT, STK4, IDH2, TST, RAP1B, YWHAQ, TMEM109, PDLIM7, HNRNPL, RPL14, PHB2, NONO, RAB1B, ACAT1, UQCRQ, PDHA1, PHB1, CNN2, DSC1, LGALS1, INF2, MTPN, PFN1, JAGN1, CORO1C, RPS3, YWHAG, SPCS2, PRKCB, FGA, PDLIM1, PPIA, CLTC, TMED10, MYO1G, ERP44, FCN1, ATP2A3, RPL22, RACK1, AIFM1, EHD3, YWHAB, KARS1, EHD4, CALD1, VAT1, SCAMP2, RAN, HNRNPD, DCTN2, PGK1, TUFM, ATP6V1A, IL16, SAMHD1, PTPN6, NDUFS7, HNRNPH3, GTPBP2, ACTN1, ACTR2, PFKP, RPL11, NPM1, ITGA6, TMSB4X, PPM1F, LBR, LIMS1, ILK, SRC, RPS19, TMPO, RPL24, SMC1A, PLEK, LYZ, USO1, RPS18, RAB6B, EMD, MYCT1, STX11, PDIA3, HNRNPM, ACADS, TUBB4B, RPS13, PRKCQ, TREML1, CD5, HADHB, FERMT3, LYN, MTCH2, ERH, RAB14, HNRNPUL2, SPTBN1, MAPRE2, CAP1, TUBB1, SLC2A3, YWHAZ, RHOG, HSP90B1, RPL10, KPRP, DSG1, TOR4A, GRB2, G6PD, GLIPR2, ATP6V1E1, IQGAP2, CLU, HCLS1, TLN1, ARHGDIB, CYBB, VWF, HBA1, ATP2A2, RPL26, HSPD1, P4HB, S100A6, ACADM, RAB11A, PRDX1, GNB1, SUN2, SH3BGRL3, PNKD, LCP1, H1-10, NDUFA7, TAGLN2, TAP1, AGMAT, HNRNPA2B1, PARK7, SLC25A5, SFPQ, HSPA1B, RPS3A, STOML2, PDE4D, MAPK1, TLR2, WARS1, FGG, PTMA, NUCLEOLIN, GAPDH, PHF1, ACTN4, CCT8, HSP90AB1, MTF2, ATAD3A, TPM4, FLNA, RPS16, RPS5, EHD1, SYTL4, PSME1, YWHAE, CSRP1, HNRNPUL1, UQCRC2, CNP, TBC1D15, RPL13A, MYH9, LTBP1, CTBP1, LASP1, CYFIP1, RPL32, LMNA, RAB5C, RPS9, GMFG, EIF4A1, MYL9, GIMAP1-GIMAP5, VDAC2, RHOA, FLII, RPL3, EWSR1, TUBB, RPL6, LDHB, RPL8, RPL4, RBM14, ACOT9, COPA, TRIM28, ATP5F1C, CHCHD3, VCP, DHX9, PKM, ABI1, IQGAP1, RAB21, CPT1A, ADD1, ANXA2, CAPN1, STXBP2, RPL7, COX4I1, VCL, HBB, H4C1, RAC2, SUZ12, CCT4, VDAC3, SNRPD3, HNRNPU
Column: mmc2.xlsx-ST1B-Ezh2_pt2

Genes (361): YWHAQ, FGG, YWHAG, ITGA2B, SLFN5, FERMT3, LGALS1, TPM3, RPL18A, RPL4, SRSF3, ACAT1, NDUFS7, CCT4, YWHAZ, DCTN2, HPSE, RACK1, HNRNPU, G6PD, NDUFA7, HSPD1, RAN, KHSRP, HSP90B1, RPL8, COX4I1, HNRNPUL2, ANXA2, SQOR, LASP1, SFXN3, IGLL5, TUFM, HNRNPH3, PLEK, LCP1, GP1BA, GIMAP4, CPT1A, CORO1C, P4HB, GAPDH, ARHGAP45, SLC25A3, CFL1, ACTN1, LDHA, SPTBN1, SFXN1, KPRP, PDIA3, RAB5C, ATAD3A, MMRN1, UQCRH, PCBP1, MYO1G, PDLIM7, ATP6V1A, CORO1B, ATP2A3, STX11, RPS19, RPL13A, TAP1, MAPRE2, MYL9, SLC25A5, RPL26, NUCLEOLIN, HIGD1A, ERH, FN3K, CORO1A, CSRP1, HNRNPD, RPL34, GNB1, YWHAE, EIF4A1, BIN2, PRKDC, HSPA5, FGB, TPM4, HNRNPUL1, COPA, CAPG, RPS20, VDAC3, VCP, JUP, ACTR3, VTN, ZYX, HNRNPK, IQGAP1, DYNC1H1, RHOG, ARPC1B, SPCS2, PPBP, MYCT1, RAC2, PTPN6, ABI1, DHX9, NPM1, SEC61B, HLA-B, RPS3, HNRNPM, IMMT, CYBB, HNRNPA3, ALOX12, TAP2, GANAB, SLC25A11, IL16, EHD4, SH3BGRL3, KRT1, HLA-A, UQCRC2, SLC25A1, RPL6, GDI1, LCK, APRT, MYL6, VASP, CHCHD3, LDHB, PPM1F, HMGB1, FARSA, ARPC4-TTLL3, CTSZ, CAPZA1, VIM, PNKD, AKR7A2, ATP5PO, PABPN1, NDUFS3, TAGLN2, DARS1, TLN1, EZR, PHB1, TMED10, SDHA, SYK, LIMS1, RPL7, CTBP1, PSME1, RPL19, F13A1, HNRNPL, RPSA, SPN, INF2, COX5B, TPM1, EIF4A3, RPS11, RHOA, MSN, EHD1, LTBP1, GRB2, RAB11A, LBR, TOR4A, TCP1, TUBB1, ABHD16A, GIMAP1, TKT, MTPN, EEF2, RAB14, ATP1A1, RPS27A, RPL29, HSPE1, TUBB4B, HBB, PRKCQ, STK4, RASGRP2, TMPO, IFI16, PHB2, DDX3X, ATP5MF-PTCD1, GTPBP2, CLU, RAB21, SLC25A6, RASAL3, TMSB10, ARPC3, RPN1, RPS16, EHD3, RPS3A, FGA, CNN2, RPS5, RPS9, RPL14, HADHB, CALD1, DSTN, NNT, STOM, PTPN1, UQCRFS1, PRKCB, RPL24, RPS8, TMEM109, CLTA, RAB6B, CYRIB, CAPZA2, ADD1, H1-10, PIP4K2A, ELANE, UQCRQ, CLTC, RPS17, LMNB1, EEF1G, FLII, PLGRKT, RPL15, TST, ATP5F1C, SAMHD1, YWHAB, GP9, DSC1, FLNA, TMSB4X, ZAP70, FCN1, CAP1, PARK7, MTCH2, ATP5F1B, HSPA1B, AIFM1, IDH2, ACADM, EEF1D, ACTR2, CAPN1, TUBB, DIAPH1, MAPK1, RPL13, RPS2, IQGAP2, PTPN12, TREML1, GIMAP1-GIMAP5, SERPINB1, RPL22, SFPQ, VDAC2, MYO1F, CYFIP1, GLIPR2, HNRNPH1, RAB18, EMD, RPL3, CCT8, PKM, TBC1D15, HSPB1, FBL, RBM14, ACOT9, PFN1, LSP1, RAP1B, ATP5F1A, ACTN4, TPP1, S100A6, ARHGDIB, RPL32, HBA1, HSP90AB1, PRKAR1A, HNRNPA2B1, SRC, VWF, RPL11, EIF3A, FHOD1, PRDX1, ITGB3, CLIC1, NDUFA10, PPIA, NONO, RPS13, NDUFB4, SNRPD3, PFKP, TARDBP, PTBP1, SYTL4, PDLIM1, ATP5MG, RPS18, MYH9, HCLS1, RPS21, PDHA1, RPS12, DSG1, DECR1, DNAJB6, FYB1, LYN, HSPA8, GP1BB, CAVIN2, LYZ, SMC1A, FCER1G, HSPA9, ILK, RPL10, ATP2A2, CNP, LUC7L2, WARS1, VAT1, CCT3, DEFA3, RPL18, SLC2A3, GNAI2, VCL, PGK1, ERP44, PF4, RAB1B, GMFG, H4C1, RPL28
Column: mmc2.xlsx-ST1B-G9a_Ezh2_common_interactors_368

Genes (415): COA6, DHFR, VCPIP1, RNF220, HLA-B, MYADM, SULT2A1, SLC39A14, GYG1, SPTBN2, ITGA3, TIMM23, FABP5, DDR2, PPIF, SHH, TMOD2, BCAR3, MRPS12, TNFAIP2, HAUS1, VTN, UXT, TAPT1, CKAP4, NOP10, VPS35L, POLR2F, TPM4, COMMD6, TMEM263, LAMA3, RTF2, SQSTM1, TSPYL1, ZNHIT2, KRT8, BAG4, TSTD1, HNF4A, UQCC1, NKIRAS2, TMBIM6, HTRA1, HMGCLL1, PXDN, H2BC21, LAMB3, MEP1A, CENPF, SDHAF4, CDS1, ALDH1A1, MIER1, H1-2, TM4SF1, IDI2, TK1, GSTM3, ACTB, HMGA1, MTA2, METTL26, SCAPER, HECTD4, RIOK2, ITGB6, C1orf122, TRPC4, HK1, NEU1, LAMC2, UBL5, PRMT5, RIN2, APOA2, STEAP3, RHBDD2, SNUPN, RBP4, HAVCR1, TIMM8B, ADGRG2, PTK7, RCOR1, MTPN, CISD3, ANXA13, CAD, TOP2A, NVL, FCF1, UBQLN1, TGOLN2, ATP5PF, NEXN, MOCOS, PDE4D, CYB5B, RPL15, YWHAB, APOA1, GABARAP, IFNGR1, LGALS4, CHURC1, UQCRH, TGFB1I1, SDE2, MYL9, MICALL2, TAB2, GPC3, GNB4, SLC16A7, CBR4, APOE, OAT, TOR1AIP1, LPCAT1, CIT, PAPSS1, GSTM1, RTL8C, ME2, LOX, KYNU, CXCR4, C12orf43, AURKA, APLP2, TOM1, B3GAT3, ZBTB7A, MORF4L2, HSBP1, ST14, PLAA, IRF2BP2, KALRN, ZFAND2B, F10, PPP3R1, CCNA2, EBAG9, ERCC5, IKBIP, TYMS, ATP23, ATXN7L3B, ARPP19, IGF1R, TPX2, HNRNPC, ABRACL, RHOC, SYF2, H2AX, CAV1, CLCN5, COA4, USP16, THY1, PRSS21, TSR2, CST3, COX16, BPIFA2, CD44, CCDC57, COL5A1, GPA33, SP6, CCK, COXFA4, CPM, NAB1, HKDC1, CEBPA, URM1, DNAH5, KRT14, ALDH1A2, SELENOW, KPNA2, HMGCS1, UBE2T, RHOB, PFDN4, TMED5, PDCL, SSR2, MUC17, AHNAK, SP1, S100P, TPM3, FBLN1, DCAF13, FHL2, HLA-C, FOXJ3, NPC2, SCD, CD59, USP36, NCAPD3, KIF20A, UBE2C, GCNT3, ACAT2, LY6K, CAB39, PRIM2, CSRP1, CKS1B, BLOC1S4, CTSA, ALB, RBM7, PTPRH, LTBP1, PPM1F, LRRC14, F3, RLIG1, AGA, BUB1B, AKAP9, PRRC2A, PEX11B, PODXL, CAPG, BCL7C, MED28, SNCG, CYBA, LCLAT1, AGT, KRT1, STAG1, ASPH, MGLL, THBS1, MTRR, RFK, SPC25, RPL35, CLU, CCDC22, SLC22A5, TF, PPP1R14A, CD55, SERINC1, RALGAPA2, DCDC1, PTGFRN, SPART, SOX11, SCO2, SMOC1, P4HA1, PLA2G2A, CENPA, UQCC5, GSTA1, CD74, ZNF592, RRM2B, SERPINB5, NUSAP1, AFP, MPG, RRM2, ASF1A, NFYB, H3C15, PPIA, SDC4, HAUS5, RAP2A, BST2, SLC16A3, SLC7A5, SNCA, MORF4L1, ROMO1, MRC2, CPS1, HMGN2, SERF2, RPL29, NPEPL1, SPINT1, BUD31, H1-0, PTPRJ, EPHA2, GMNN, GON7, ITPKA, TRAPPC6A, SYNPO, GUK1, S100A4, HELLS, MRPS24, H2AZ2, PLSCR1, FOLR1, POFUT2, UHRF1, SLC39A4, USP11, P3H1, LYPD3, CRTC3, PLPP2, COQ6, ACSL1, ITGA1, ARF3, PSAP, HK2, RHOA, DNAJB2, GNB2, PSIP1, LGALS14, DBI, SHROOM2, SLC26A3, ATP6V0A4, XPO4, CAMK1D, COLGALT1, ALG11, FMNL1, GATA6, PPP6R1, PLA2G4A, LGMN, LXN, CACFD1, PTBP1, PDCD4, HAX1, CTSL, DPY30, DNAJB11, NAP1L1, WBP2, MSN, NMRAL1, NPM1, LRRCC1, ENO2, H3-3A, NEDD4, LPL, TMSB4X, FBP1, SLC15A1, MAP2K6, F5, ISYNA1, RNF128, PFKFB4, TIMM8A, KRT80, SET, EHMT1, CYP51A1, ASGR1, AKR1B1, TGFBRAP1, ITPRIP, TMEM141, SERPINA1, LRP2, MCEE, SPG7, NDUFA7, HMGN5, NOP9, SCRN3, SH3GL2, H1-1, PALLD, KRT18, KRT7, LGALS1, SLC6A8, HPGD, ZC3HC1, FAU, MCRIP1, CHD7, SFXN4, JUNB, PPP1CA, POLR1B, CAVIN1, INPP5K, MUC16, TSC22D1, TTR, SPINT2, INSL4, CDC26, SDHAF2, ACTA1, CTU1, PLEKHA3
Column: mmc2.xlsx-ST1B-Bojkova_et_al_Nature_2020

Genes (716): PITPNM3, CLSPN, SUN1, RABL3, GTF3C1, ABCC3, POLR1E, ALDH3A2, SCAP, KRI1, GPX8, H2AC20, UBQLN1, LRPPRC, DDX27, NKX2-5, PDCD4, NDFIP2, SLC12A4, SLC1A5, PIGM, MYADM, UBXN2B, CLPTM1L, ACSL3, PSMG2, RAB21, DDX55, FA2H, ANXA10, VEZT, ESF1, PSMC2, MYL6B, TMEM131, DNAJC1, COL4A1, TM9SF2, RBM12B, NCAPD2, GNL3, EBNA1BP2, TM9SF3, FADS2, SREBF2, OSMR, ECE1, ACTR3, CDCA5, NIPSNAP1, IPO7, ZFC3H1, CLN8, PRSS23, RETSAT, ARL6IP1, GNB1, SEC61B, SLC10A1, TRIM3, RDX, ARID4B, TMEM165, HINT1, AATF, TRPM4, TOR1AIP2, IPO8, PRR11, LRRC8C, FANCI, POLDIP2, BCS1L, ADAM9, STT3B, PRPF6, SUPT4H1, UBXN8, GHITM, FAR2, FZD3, KDM1B, CDKAL1, TMEM167A, PDCD11, BRIX1, SERPING1, RRS1, NCSTN, NDUFA5, ALG8, HGS, TEX10, DAG1, TOP2A, WDR18, PHC2, SNRNP200, PES1, NOL7, SCCPDH, ANO8, ITGB1, SLC47A1, TCOF1, PRRG1, SLC25A3, TPM3, CTR9, SET, SMARCA5, TOPBP1, DNAJB12, TDP1, DCLRE1A, TMED5, CDC42SE2, UBXN4, RPN1, NRM, LEMD3, TOR4A, HADHA, ITGAV, NACA, GTF3C3, MOSPD2, MPC2, UBTF, BCAP31, CPT1A, HMOX2, PRKCSH, PPHLN1, KDM5A, TMED8, BAZ2B, SLX9, FKBP8, TOR1AIP1, EPHX1, RAD23B, SLC43A1, DDX10, LMBR1, ACBD5, NFIC, EHD4, TSR1, ZFPL1, MICAL2, SMO, PPIG, NLRX1, CCDC47, CBX2, PHF8, RPN2, SLC75A1, MEPCE, EPRS1, UTP20, MAPK3, MCM10, DAD1, SMCHD1, XPC, S100A16, UBQLN2, NSD2, EIF3K, RBM26, SCD, NAT10, ERN1, TMEM39B, BNIP3, SGTA, TMEM209, ADGRG6, NETO2, TP53RK, RPL28, FLYWCH1, TMEM97, EHMT1, TMEM9B, CLTC, KDSR, ABCC1, LETMD1, TMED10, CEBPZ, NOC3L, SLC2A1, LMAN2, BRCA2, LAS1L, CHAF1A, NDC1, MAGED2, AKR1C1, CLCC1, PSMC4, LRRC8D, P4HB, ATAD3A, CANX, DPY19L1, PIGG, DDX50, MAK16, ATP2B1, P2RY1, PKD2, PARN, YIF1B, GPAA1, RAP1A, ANXA11, ECSIT, SLC16A1, NOC4L, WFS1, TMTC3, BAZ2A, EBP, WDR12, KIF18B, KRT2, HSD17B4, UBE2J1, SARNP, UBQLN4, BTF3, CHD8, BSG, HM13, DDX31, ITGB5, DDX28, SMIM19, ARMCX3, MYL6, SUSD2, MED12, BAZ1B, GTF3C2, SPINT2, YWHAZ, NOL9, INTS2, POLE, NIPA2, CERS6, DDX23, IDH3A, RMP64, RSL1D1, PPAN, RBM34, EME1, SLC15A4, SETX, CHD1, REEP4, RPL7A, NDUFA2, ABCD3, RRM2B, WBP11, NUMA1, SREBF1, AKAP8, RAVER1, GNL3L, NUCB1, ARHGAP8, GPAT4, ZNF292, RECQL5, PHB1, BUD13, LGR4, OPA1, TMEM43, ATP5F1D, WWP2, PSIP1, COL4A2, DHCR7, NCLN, PGD, NOMO3, ATL2, KCNE4, DDX49, AIFM1, MAPK13, SLC4A2, SMARCA1, FTSJ3, CLASP2, IKBIP, EXO1, COMT, CYB5A, GOSR2, SGO2, RPL10, WDR55, RUVBL1, HAGH, NDUFAF1, DEGS1, ZSCAN21, EHHADH, BNIP3L, STOM, TAP2, WDR72, ZNF317, LGALS1, PRKDC, YAE1, TM9SF1, ERGIC1, TUT7, TOP2B, DDX17, NOLC1, NOP56, TACC1, RSL24D1, IMP3, REXO4, TYW1, AUP1, LONP1, DCTN1, SCARB1, ZNF629, DCTN2, LYN, ACVR1, POGZ, RPL13, RRP1B, DCAF13, ALG1, NOMO2, POR, LRRC8B, RHOT2, TXNL1, PRP4K, SNRPA, KRT10, SOAT1, DHRS1, SETD2, PRMT1, FFAR2, L3MBTL3, TMEM33, CREB3L1, WDR43, NCEH1, RETREG3, MPHOSPH6, LPCAT4, TSPAN4, PTRH2, BET1, HSP90B1, BOP1, LRRC8E, CAMLG, ACTN2, ARPC1B, CBX8, GLG1, MMGT1, PCMT1, ATP13A1, PI4K2B, SPTLC1, PRDX4, UBN2, SLC35H1, UBXN2A, LMNA, ERMP1, HNRNPA3, XPO1, MBOAT7, MYO1C, AFG3L2, TEX264, PHF14, LPGAT1, TMEM214, HNRNPL, SPTY2D1, TFB2M, NOP58, NCBP3, EARS2, SEC63, IARS2, NDUFV2, CERS2, GNAI3, CLGN, RAI1, VRK2, SCAF1, VCP, BMS1, ADAM17, DHRS7, PPIL2, NDUFS8, MAPK1, RBMX, SEC31A, YKT6, NDUFB10, MARCKSL1, NDUFS3, NOL8, ALCAM, CKAP4, HPF1, MCM5, ZBTB11, SUPT16H, ZNF280C, NVL, POLDIP3, BCAP29, ERP29, ARL6IP6, SRBD1, NOP2, ZNF512B, TEAD1, YME1L1, TAPT1, ZBTB9, MGA, PRPF8, GRAMD1B, ASH1L, TRPM7, MYBBP1A, ANO6, ZC3H18, HSD17B10, AHDC1, TPM4, SFXN4, PIGS, ABCA3, ZNF644, ATP11C, LPCAT3, RIOX1, NDUFB9, KNOP1, RRBP1, POGLUT1, GALNT2, FOXK1, ALYREF, WBP1L, VAPB, DDX24, HOXA5, H2AC6, RDH11, CDYL, BBX, TMX1, CYP51A1, ZNF787, RAB8B, RAP2A, NUP205, STX4, TFAM, RBM28, MARCKS, ACADVL, PDIA4, ATP1B1, HEATR1, ZNF112, SUMO2, RPP14, MKI67, GJA1, SNRPD3, ACTA1, PTTG1IP, GTPBP4, STRA6, NDUFV1, TRIM32, SLTM, NAPA, ATRX, NKRF, SDAD1, DIPK2A, SLC12A9, DYNLT1, PDZD8, PIGU, PIGT, PCK2, C19orf47, SNRNP70, REEP5, STBD1, GRAMD1A, POM121, MGST1, ZNF280D, NDUFS7, USP34, SCAF11, TM9SF4, SPEN, C5orf15, SLC30A6, ANKLE2, BLM, ELOA, TP53I11, OXA1L, RCC2, NDUFA9, TCERG1, RRP12, ATAD2, MPHOSPH10, NPM1, APMAP, ABCG2, CTPS2, DDX51, DHX37, DYNC2H1, ANP32E, STT3A, SLC12A2, UTP25, SIGMAR1, NDUFS1, CCDC71L, MFSD8, SMU1, DNAJC16, SGPL1, RBM19, BRD2, DKC1, MYH10, TMEM129, CISD2, PHF3, CACTIN, TBL3, LPCAT2, NIPBL, NOP14, WIZ, PTPN1, SLC27A2, PIGK, TMED7, SLC71A1, MDC1, AP2M1, ZBED5, PSMD7, DDRGK1, TBC1D20, NPC1, RELL1, SLC44A5, TBL2, NR2F2, AHCTF1, ABHD13, CLPTM1, E2F8, HMGB3, KCNN4, UBL4A, SLIT3, MVD, TAF1, RPLP1, ATP2A2, SRP14, ACAD9, NRDC, ZFP91, ERLIN2, NDUFA12, RALY, ITPR3, ACTG1, SURF6, UTP14A, PSMB5, ZNF106, NUP93, RPS19, LDHA, ATRN, CBX4, ZMYND8, EIF3A, NRG1, MTA3, MCM7, URB1, GNL2, PSMD11, PIGO, PGRMC2, RAB11A, PHF2, CHD6, USP11, PIAS4, CHD9, PPM1G, RRP7A, RPL4, NPM3, ZNF592, WLS, ATAD5, F2RL1, NOL6, TNPO2, CIAO2B, EMC7, DHCR24, SAR1B, RHBDD2, ABHD12, VAPA, RHOB, FNDC3A, CTNNA2, DDX41, ZGRF1, CKAP5, SRSF10, DDOST, ASPH, BEND3, TAOK2, RPS3, ATL3, UNC93B1, UTP3, TMEM109, LRRC8A, ESRRA, RPSA, INCENP, ABCC2, USP36, FZD6, ORMDL2, SSBP1, PDIA3, NNT, ACOT7, NOP53, H2BC17, CENPC, NOL10, FAR1, TIAL1, ATP5F1A, ESYT1, GON4L, ADGRF4, ZMYM3, TRAM1, MRPS11, DOCK11, MEX3A, PSMD12, VAMP3, DDX18, LMAN1, TENT4B, C2CD2L, LARP7, PGP, STIM2, ARCN1, TGOLN2, TMED1, AGPAT4, ORAI3, NSD1, LRRC40
Column: mmc2.xlsx-ST1B-ORF14_ORF9c_Interactors_Biogrid

Paper: PMC12159498 (part 1 of 3)
